Paper: PMC9345398 (part 11 of 14)
Gene lists read by software from the paper's tables and supplementary files (Rummagene). Names were converted to human gene symbols, whatever the organism studied; row order is not kept.

Column: CTM2-12-e886-s007.xlsx-Helmeted_guineafowl-PBMC-Gene
Caption: Table S2. DEGs in cells of different tissues across all species  Click here for additional data file
Genes (245): CTSH, AIF1L, TIMP3, RGS1, SAT1, CTSB, NUCB2, BLTP1, EMP1, MID1IP1, PGK1, ZC3H12D, SUPT6H, SETBP1, CD81, GADD45B, CNST, HIPK2, SLC6A6, RBPMS2, ANO5, RAB11FIP5, FTH1, SPAG5, BRWD1, HERC1, ATP6V1B2, ADIPOR2, SSR2, ATRN, PARVB, FLNB, ROCK2, NCOA7, FOSL2, CREG1, MPHOSPH8, PDE4D, ATP1B1, VIM, CD3D, KLF10, MBNL1, ZFP36L1, TFB2M, STK17B, GGH, CD99, MAFB, AKAP13, SVIL, F13A1, REV3L, TET2, BCL11B, EPSTI1, GTPBP2, CD93, TOR1AIP1, PTPRE, VCL, SMC3, FOS, H1-0, ACSBG2, TMSB4X, VEZF1, USP25, SIK1, RASGEF1C, LFNG, TAGLN2, ZC3H12A, NRP1, DAB2IP, PLEK, ITGB3, BTG1, FOXP1, GADD45A, SLC66A1, ATF3, MMP9, SDC4, ALS2CL, MYH11, ADD3, PLS3, LDHA, AGO3, CALCB, CD164, CARD19, TBXAS1, SREBF2, HLA-DMA, PLCB1, CHN2, LYN, MXD1, CSF3R, NHERF1, NAP1L1, KDM7A, ACTB, CCND3, MAPK6, TXN, CSF1R, PTGS2, GFOD1, SKAP2, PDE3B, ENO1, HPSE, CARD9, MYLK, TRPC3, SLC40A1, GPX1, MITF, LMO2, EHD4, CUX1, IFI6, PNRC1, SYNM, TPH1, LPP, GATA2, TBC1D9B, BAZ2B, LIPA, STK38L, HSPB9, LAPTM5, MGST1, SLA, RPIA, ETS1, NUAK1, TIMP2, PTPRC, LAMP1, F10, PKM, BMP2K, TUBB1, NAMPT, G0S2, CLIC2, GRAMD2B, MYH9, CMTM4, TNIP1, ANXA2, FYB1, LCP2, ASAP2, GNS, ANKRD11, S100A6, AGO2, MFSD2B, ZEB2, GJC1, CEP85L, HDAC9, MEF2C, ARAP2, PRKCB, INPP5D, PANK3, KTN1, ITPRID2, NINJ1, IFI30, ATP6V0C, CD3E, GATA3, KMT2C, S100A10, PFKFB3, ERO1A, RGS9, SMAP2, ACTN1, SQSTM1, RPL39, ARHGEF12, BTG2, HES4, TFPI, SKP1, GNLY, PSAP, ITGA2, FNIP1, ARID4A, SYNE1, COTL1, FABP3, RP2, BASP1, IFRD1, OAZ1, ST14, PRDX1, ALDOC, ITM2A, PABPC1, TSC22D3, RERE, RNASET2, ARHGEF9, KIAA1210, PODXL, RPS6KA6, LY86, MACF1, ATRX, MTDH, PPM1A, FN1, ELF1, GAPDH, PREX1, RAB10, ROCK1, NFE2L2, TULP4, TLN1, LSP1, BIN2, IL7R, MTPN, DCPS, ANXA1, CLU, PDK4, TCF7, NCOR2, HIVEP3, CD74, APLP2

Column: CTM2-12-e886-s007.xlsx-Green_cheeked_parakeet-PBMC-Gene
Caption: Table S2. DEGs in cells of different tissues across all species  Click here for additional data file
Genes (1836): RMDN1, ING5, RTF2, MRPL41, PLP2, BIN2, RSRP1, TSC22D3, EIF3M, IL16, PRKCB, TINAGL1, ABHD2, DIAPH2, NHERF1, ZNF326, MORF4L1, EEF2, PACSIN2, BOK, BLOC1S2, MAFB, SAT1, RRM2, SWAP70, MYO5A, TOX2, PHPT1, MAPT, RPL39, NEK2, MRPL20, REXO1, CYSTM1, ENTPD5, F10, WDR1, MRPL35, CEP85L, SRSF7, BPTF, MEA1, MYO1G, MRPL17, CTSA, KMT2C, VSIR, MTREX, RAB10, STYX, EML4, NUP50, SIVA1, RUVBL1, PTPRJ, ROCK1, WEE1, OSBPL1A, PLS3, RPL35A, AURKA, PMVK, TNFAIP8, CHN2, SH3KBP1, EEA1, TGFBR2, PAXBP1, NDUFAB1, YTHDC1, PIM3, MNAT1, NT5C3A, IRF1, TRAPPC4, RUNX3, LRG1, PGAM1, SLC38A2, PDAP1, AKAP9, METAP2, TOP1, DUSP5, PRKAR1A, HPSE, RALBP1, PIMREG, SDHC, HMGN1, TMEM138, RPS6KA1, SF3B6, NOLC1, ZC3H12C, OLA1, SPC25, ADSS2, UBE2F, CNOT10, RAB6A, PALB2, SNU13, NUDT16L1, HEBP1, FKBP1A, USP15, CSF1R, LMNA, CHTOP, PSMB7, EIF5, R3HDM1, NCBP2, TMEM126A, UBE2Q2, STK38, MOB3A, MKNK1, TGOLN2, IFIH1, PRRC2B, RNF34, RSRC2, VAPA, MRPL14, RUNX1T1, TRAF3IP3, PLEKHA2, SPTAN1, EGR1, CORO1C, PHRF1, SNRPC, RPS6KA5, RPS17, SNRPF, CENPW, ABCB7, TAGAP, RBM39, DST, CYBB, RBM8A, ANTXR2, LEMD2, MTG1, ERCC6, IL18, ISY1, YWHAG, M6PR, DNM1L, UTRN, SURF6, CENPS, ADD1, SDF2L1, EMC7, SRSF2, IDH1, CSF3R, ITPR1, HMGN4, CAMTA1, PDLIM5, MRPS33, TCF12, WDR43, CDC20, PNN, CYTH1, RPS25, FCF1, PTPRC, EIF3E, SRPK1, ID2, NAMPT, PNRC2, SCAF8, SBNO2, FERMT2, TXN2, SERBP1, IKZF3, SLU7, RAP1A, TMBIM6, NUCLEOLIN, MZB1, SUB1, SDC4, PTPN2, NDUFS5, U2SURP, PTPN1, NCOR2, ANLN, MPC2, ARRDC3, RPS6, CKS1B, PUM1, CDC26, SLC35A5, ANKRD10, MPHOSPH10, CD44, FBXO21, ID1, ZEB2, NDUFA12, TRIB1, COX5A, ATP5MK, SSB, ITGA6, AKAP8, COA5, TMEM60, MTF2, SNRNP70, BUB1B, COMMD7, CNST, CAPRIN1, NOP14, C12orf57, WDR74, MPHOSPH6, CDKN1A, RPS27A, MRAS, CD79B, SOS2, UROD, RFC4, PFDN6, BRD1, STK38L, DCAF13, ERGIC2, IRF5, JADE2, CHRAC1, QRICH1, COPS9, FGFR1OP2, CD274, OSBPL2, ZBTB38, C1QC, DUT, BCL2L1, TRAF3, LMAN2, MYL6, MRPL38, KIF11, BRK1, SCD5, APBB1IP, NEDD9, SMC4, EIF6, GPR183, RASA3, DLGAP5, ITPKA, LY75, ANKRD12, STOM, NONO, RPL19, ZNHIT3, SF3A3, HAUS8, KRAS, DMAP1, FOS, TMX2, PPIH, PELI1, PHF14, KTN1, WDR76, NAP1L1, SLC5A3, ZFAND2A, RCHY1, KIF4A, GSTZ1, LARP4B, MCM5, RFC1, NFE2L2, DARS1, AGFG1, TPI1, MRPS16, CAPN3, PES1, FOXO1, RPL36, PPTC7, TMSB4X, CFD, HDLBP, CAAP1, IL1RAP, ALOX5AP, PLVAP, CTBP1, MPL, TAX1BP1, HECW2, CIAPIN1, SIPA1L1, RPL22, JAK2, JUN, SOX4, ARID1A, CEP290, GSN, SEC61B, ILK, DENND2A, H1-0, NFE2L3, RPLP2, NUTF2, ATP5MJ, MRPS28, HOXA6, ZFAND6, PFKP, TRIM66, ENOX2, BAZ1A, NDUFS7, ZC3H15, PCP4, SF3B4, GNL2, HDDC2, PBK, ABCB10, KPNA6, AP3S1, LMNB2, MRPS7, FBXO11, MORC3, ACAA2, ERP29, CALM3, DNAH1, SMARCAD1, GADD45G, RPL7L1, TMBIM1, CD3E, POLE3, HNRNPR, ARID4A, VAV2, GP1BB, RASA1, OGT, LRBA, DDX3X, HIVEP2, SLK, THRAP3, TAF3, SKA2, RPL3, SNRPD1, EWSR1, HSPA9, MRPL51, EDF1, ATAD2, HNRNPAB, FOXK1, G3BP1, CEP57, NELFE, EEF1A1, HELLS, TSC22D1, BAZ1B, ALOX5, MED20, MIF, WBP4, PPP1R12A, NKAPD1, ROMO1, OSBPL8, GINS1, CLIC2, BLTP1, PHF20, ECH1, KPNA4, CEP350, SELENOH, SUN2, PRP4K, RPL15, RPL38, SHE, HSP90AB1, SLC4A1AP, TMPO, GPR18, LLPH, GABARAPL2, FAU, FIP1L1, TMEM154, AQP3, MYO1F, CALCB, SLMAP, PPP2R5C, PCF11, CTR9, TMCO1, MDM2, TMED10, TWF2, WASHC2C, MRPS34, CLTB, YPEL5, SNX9, RPS21, RPS10, MRPL37, BORCS6, SKIC3, HERC1, POLR1D, CKS2, SPEN, FAM177A1, RTCB, HEMK2, NDUFA13, EIF3H, CSTF3, PSMC2, PGD, ERO1A, N4BP2, ZEB1, SCAF11, BRD4, OGA, RBM38, PLA2G4C, NOP56, IQGAP2, BOLA3, RRAGD, UTP3, CCDC62, CHURC1, CBFB, COA3, CHCHD2, RPL7, RALB, ABCB1, MRPS26, FKBP3, FGD3, DOK3, SUGT1, NUP88, ORAI2, SATB1, UBE2C, UHRF1, DUSP1, TMEM223, RBBP4, HIF1A, EBF1, MTDH, EIF3D, RCSD1, HSPA2, HRAS, COQ2, RASGEF1A, DAP, STAT1, LAT2, IP6K1, ARF6, MRPS6, VDAC1, IL10RB, PARVB, GOLGA4, RPS12, ADA2, SQSTM1, TRAF7, SRP54, PTMA, PLIN2, ILF3, RPS3, CENPX, BMS1, RAN, CEBPA, SON, S100A10, TFDP1, SH3GLB1, BTG1, NUF2, LIMS1, PIK3R1, TBL1XR1, DBF4, COXFA4, ARB2A, LDB1, RPL37A, ITSN1, ELOC, RPL23A, CD81, DUSP12, RPN1, PSMF1, LACC1, RASGRP3, PPIB, HTATIP2, TOMM20, NSA2, NIPA2, FBXO32, MAP3K8, ENO1, PPM1D, MKI67, HLX, LPXN, RPL27A, HAUS1, SMC2, MSANTD4, RPS14, PRDX1, ELMO1, NAP1L4, ETFA, ALDOA, SBNO1, PDLIM7, UBAP2, MGARP, CXCR5, PNISR, PIK3IP1, JKAMP, TTC3, SORBS1, SLC12A2, IRF2BP2, TMEM87A, SOX6, RPA2, CDCA7, RBM33, AMMECR1, XPO6, CDK13, SPTY2D1, PI3, U2AF1, DHPS, TUT4, UBA2, RAP2B, NIPBL, YWHAZ, ZNF217, LY86, TSPAN2, NDUFA2, RASSF5, ERCC1, MXD3, RBIS, SRSF5, NDUFC1, LBH, PBRM1, PIN4, NDRG3, CNTRL, BASP1, MED7, FTH1, POLD2, ZMYND11, SLBP, DOCK10, FAM107B, RPL12, OCIAD1, CWC15, SLC25A6, NDUFB2, ESF1, EEF1D, DBNDD2, STRN, FYN, FEN1, MRGBP, EIF5B, LRRC8D, PSIP1, RSU1, CSRP1, MIA2, DIAPH3, CCNDBP1, ACTB, RPF2, ATP5PD, YME1L1, SPCS2, SLC4A1, GGH, G0S2, PNRC1, CDK5RAP2, CYB5A, RPL37, UQCRQ, EPRS1, JAGN1, DPY30, ETS2, PTMS, HPCAL1, PIAS1, FOXP1, MEF2A, RPS28, C6orf62, CLK4, DRAM2, RNF19B, CCT2, IFI30, RAB24, TOP2A, SSR2, NAA16, USP3, NACA2, HDGF, PLPP2, TP53, APLF, PTPN6, DOCK8, NME2, HNRNPU, POLR2D, GNG2, VMA21, COMMD1, BSG, SRSF1, ARNT, ASPM, CDC5L, TSPAN5, TMED8, LPP, CPSF4, GNB4, TMOD4, CD247, SRPRA, PLCB4, AAAS, CPM, ST6GALNAC4, BTK, CD7, USP25, CCND2, FAM53A, C5orf15, BUD23, SNRPB2, RPL21, LYRM9, DDB1, PSMA4, RAB8B, POLA2, PSD3, NARF, SLC38A1, DDX49, TYMS, ZNF706, PFKFB3, PDLIM1, UPF2, EEF1B2, MYBBP1A, RHCE, CNOT6, KATNA1, RPS8, COX5B, PRKRIP1, HMGN3, SMNDC1, NOP16, BRI3, UBXN4, PHB2, LAMTOR3, SAMSN1, RPLP0, RPL10A, MEIS1, SELENOP, PKM, ARHGEF18, SYNGR3, LDLRAD4, FAM149A, SSBP3, TAL1, MRPL12, SHOC1, DDT, GMPS, EIF5A2, UBB, ERP44, JMJD1C, SUMO2, CD63, DKC1, KLC1, CHMP2B, HNRNPA3, NCOA7, RNASEH2B, CD82, STMN1, CSDE1, DSTN, NDUFB11, YPEL1, TEX264, ATG5, MBNL3, CRIP1, RUFY1, STAU2, CCNL1, SKI, MBNL1, NOL9, RFC2, LCORL, DTYMK, SPINK2, RFT1, MYCBP2, TNIP2, P2RY8, CREG1, UBE2V1, TMA16, SEPTIN9, MED28, RPL32, RPL14, CIAO1, CEP15, KIAA1191, GCAT, QKI, TFAM, ASF1A, TKT, CCND1, RPS19BP1, MCM6, ASAP1, SMIM11, NUAK1, GRAP2, PCM1, SOD3, ITM2A, SH3GL3, RTN4, RBM26, TAF15, NECAP2, DAD1, ALMS1, IRF8, ZHX2, SEPTIN2, NSMCE1, PLD4, RACK1, USP47, CCDC59, MRPS18B, PBX1, NPM1, PSMD13, HMMR, HES6, CA13, CRYBG3, RPS16, EI24, OAZ1, COMMD8, MCM4, ZNHIT1, NRBF2, ETS1, MRPL1, EIF3F, PDPK1, OAZ2, WAPL, RRP1B, SRRM1, ALDH2, PPP2R5E, SLC43A3, CENPK, MED10, ZCCHC7, CNOT9, KLF1, PLAG1, EME1, SHISA5, RPS3A, SSU72, DIABLO, CDC37, FCER1G, LCP1, YWHAE, RFXAP, ADAT2, GLS, DNAJC9, CLSPN, WBP11, RERE, HYPK, TPX2, ARHGAP15, RPL9, RPL27, PSMC5, ANXA6, PWWP2A, GCLM, MCTS1, PLCG1, NUP160, KDM2B, TMEM59, UFD1, DHRS7, CYRIB, GFPT1, MRPL3, HINT1, MFAP1, PABPC1, RHOB, ANP32A, LCK, BIRC5, SPTSSA, ADAMTS13, LAMP2, WDR83OS, MRPL34, RPL8, EBAG9, TCOF1, TMEM255A, BORCS8, ANP32E, SFSWAP, RGS18, ANKRD11, ADAM9, YBX1, COMTD1, PPIA, CCDC88C, NDRG1, SSRP1, TBL1X, EIF4G2, IKZF1, CEP135, EXOSC10, HSPD1, RPS2, TLN2, HBEGF, NDUFB1, FKBP4, DENR, PFDN2, TANK, SYNCRIP, RPS27L, CREBBP, HMGN5, MIMS2, DEK, LRCH3, IDH3G, RFC5, LSM3, EIF3B, PSAP, ST13, SPCS3, CEPT1, TRA2A, MBOAT1, STK26, NDUFV3, ZNF207, LRRFIP1, CMTM7, RPL31, NHP2, VAV3, RAPGEF6, RAC2, NFKBIA, SSR4, AIMP1, SLA, PPIL3, TIMP3, SEC24D, MARCHF8, RPL7A, RTF1, RPL17, ATP5F1D, HMGB3, FANCD2, MICAL1, CLINT1, SRFBP1, RHOF, TSTD3P, RPS29, ATAD5, GNPTAB, EIF1, ITGA2B, DDX1, MRPL57, MAPK1, SLC25A14, IL7R, NUP210, RUBCNL, ABCE1, RWDD1, SNN, ADAM28, DDX27, WDFY4, TLN1, FTSJ3, ITGA4, PRXL2A, DMTN, UQCR10, MEF2D, GPR82, RPL34, MTIF2, MRTFA, RPL18A, TPD52, NCOA4, GOLGA7, ACADL, NRK, GLOD4, ATP5F1E, UQCC6, PSTPIP2, SMAP2, POLA1, RPS7, ARAP2, NDUFB6, PAK2, HDGFL3, S1PR1, FSBP, TRIM37, MICAL3, C1QBP, ACSS1, TK1, PSMD12, CUL4A, DR1, WDR5, TCF7, EIF2S1, PPP3CA, GRSF1, LSM4, SUSD3, SMS, ATF3, POLE2, IL18R1, STRADA, COPE, ELOF1, ARHGEF3, OST4, NDUFB4, NDUFA5, PSME3, PIK3CD, PRIM1, ABCC5, TAF9, DDRGK1, RAD21, DDX6, RANBP1, KPNB1, FECH, RABEP1, BLVRA, RPL36AL, C5AR1, TBC1D4, CEBPB, RPS6KA3, DTX2, SMARCA2, RHAG, TRPC3, MSN, SELENOT, CSNK1A1L, SURF2, ZZZ3, OLFML3, DUSP10, ARL16, SPOUT1, CNIH4, ATP5PF, C22orf39, CHD4, CHCHD3, LYSMD2, PITHD1, RFTN1, VPS16, ATXN7L1, RSL1D1, CENPF, RBM5, NMRK2, ATP5MF, TATDN3, CSNK2A2, CXCR4, FN1, CTSH, GTF2H5, TXNDC5, APLP2, TACC3, ERBIN, PRNP, REPS1, TARDBP, POLR2L, RPL13, CD9, ITSN2, MAFK, CDK1, NHERF2, FIS1, EIF4A2, DHX36, CSNK2A1, SYAP1, RPS6KA6, MRPS18C, XYLT1, GATA2, MMADHC, ATP5F1B, DDX46, SLC6A4, REEP5, TIA1, SNX7, FILIP1, NDUFA7, RASSF2, PQBP1, EVI2A, GLRX2, TNRC6C, EMC8, EVL, UBA52, ITPK1, RPL4, RPS23, NAPG, GNG5, CDKN1B, E2F3, HNRNPH3, DDX5, RPL23, BAG3, GIGYF2, PPP2R5A, SERP1, RGS2, TUBA1A, PCNA, COX14, BCAS2, DUS4L, EXOSC1, BCL7A, ITGB1, PSMC4, ZMYND8, MRPL40, H2AZ1, AP1S2, SPTBN1, MYD88, DLAT, TMEM50A, ATP5F1C, ICOSLG, CBL, DHX29, UFM1, SF3B5, ABCF2, THOC2, ANXA1, MN1, RGS1, RPS13, CAMK2D, TFRC, WASL, PFDN1, EZR, RPL6, HSBP1, UGGT1, KIF5B, BZW1, RSBN1L, CYFIP1, CASP3, PLCG2, CENPC, RRM1, DNAJB8, ITGB3, CTSB, COPS8, TPR, EIF2AK4, ULK2, RPSA, TAPT1, SNX5, ARHGAP29, STMP1, DNAJA2, KIAA0040, KCNAB2, PRPF40A, RPLP1, SUOX, KLF2, CAPZA1, MCM3, MYC, MIF4GD, MGLL, SLC4A7, IL4R, TAF13, SH2D1A, IL20RA, VCP, F13A1, FAM114A2, ADM, BCL11A, GTF2I, EIF3L, SLC4A11, S100A11, NCF1, LCP2, PRPF38A, HMGB1, PSMC3, TOMM5, SINHCAF, CAT, GATD3, NKTR, RPL35, MRPL27, SH3BP2, ARHGDIA, RIPOR2, JAK1, PTBP1, VCL, TPM4, ACOX1, SOD1, ANK1, TM2D2, ATP11C, SDCBP, SERINC3, FBXO31, UBTF, NDUFA6, LGALS1, MGME1, RAB8A, IMPDH2, YJU2B, CYFIP2, LCNL1, GPATCH11, DIS3, ITPR2, TNFAIP3, LSM6, TMEM131L, VDAC2, RBM25, HOXA5, PTPRCAP, LYN, PLEC, THYN1, ELAVL1, STK10, CFLAR, TMEM14A, CLUH, DHX9, KIAA1671, PCSK7, SH3BGRL, PRDX3, MATR3, PEBP1, RNF128, TM9SF2, RSL24D1, BANK1, MRPS14, BCL11B, YARS1, CRELD2, CD47, CELF2, HNRNPM, CEP20, NDUFA11, SNX29, RPL28, SASS6, TGIF1, CBX3, CCNY, MYO9B, STT3A, TXK, MRPL28, ATP5MC3, MACF1, AIMP2, RPS15, ILF2, SPRY2, ATRX, TNFRSF9, IQCE, COMMD9, RPL11, CCNE2, ADD3, GP9, AOAH, TAGLN2, SUPT4H1, GPX1, LMO2, PHOSPHO1, TNRC6B, ARRB1, ERLEC1, MED9, SET, CCR7, ATP5PO, ADI1, PRELID1, EHBP1, EXOSC4, NLK, PDIA5, MMP9, MLKL, NCOR1, VCPKMT, CYBRD1, COPS2, EHD4, SYNE1, DYNC1LI1, DOCK2, DAZAP2, PPOX, TDRD6, GRPEL1, GATA3, THOC1, EAF2, PSMC1, ST8SIA6, CSTA, DBI, PTGES3, MARS1, SASH3, POLR1F, CCL4, PREX1, EIF1AY, PHYH, SEPTIN6, MCRIP1, IRAG2, KALRN, BLNK, ADAM19, SNAP23, LUC7L3, GRB2, MIS18BP1, ITGA2, REL, ZFP36L2, CARHSP1, MRPS5, DDX18, RTEL1, SMARCA1, PRRC2C, NCAPD2, RPL24, JCAD, MDFIC, ANAPC16, UBAC2, NFKBIZ, RBM24, SOS1, NUDC, VPS13B, ARGLU1, TCEA1, CDC42, SRSF11, TAGLN, UBE3A, BLMH, ACTG1, PFDN4, OIP5, SUSD1, SPI1, EIF3A, SNRPE, MPC1, ITPRID2, SLTM, PDE6D, ZNF516, PRPSAP1, IRF4, ARID4B, SLC25A39, PKIG, BBX, PRPF38B, NSD2, GATD1, AIG1, PBDC1, SF3B1, CZIB, CD74, XRN1, NUSAP1, RPL5, CTSD, NCOA3, GRK3, ATP5MC1, DTD1, FLI1, FMC1, ULK1, ATL1, ANAPC1, NDFIP1, BCLAF1, BRMS1L, CYTIP, SMARCE1, LTV1, H2BC21, PLEK, LIMD2, SOD2, CCAR1, AMD1, RCOR1, YWHAB, ASXL2, ZYX, OSTF1, BRIX1, LYSET, ASDURF, NCK2, HOPX, KNSTRN, ACAT1, RGS19, CRY1, EEF1G, LBR, CNPY3, PMS2, HIKESHI, EIF2S3, IFRD1, LSM2, ACTN1, SBDS, ACTR3B, TLK1, PARM1, TCF3, SSBP1, PNPLA2, PYCARD, KRTCAP2, MSL3, ANO5, PARP1, ARHGEF12, RPS5, LYAR, SNF8, TUT7, ARL1, DPH5, SNRNP25, PPA1, ARPP19, GLRX5, CMC1, RILPL2, GNAI2, MEF2C, CHD2, TCP1, RPL30, MRPL55, EBNA1BP2, ARHGAP17, UPF1, KIAA1210, UXS1, AP2A2, CD28, VAMP7, CA2, TRPC4AP, ENY2, RAP1B, RFXANK, ASNSD1, DNAJC2, RPL13A, ZFC3H1, DDIT4, TAB1, PHF5A, FRA10AC1, CCZ1, XRN2, EPB41, SSR3, PARVG, MAPRE2, ACTR2, RAB3IL1, RPL26L1, BRI3BP, ARL6IP5, SKP1, CHCHD1, BRWD1, UHRF2, CCDC12, HIGD1A, NSMCE4A, ZFP36L1, SEC61G, NIFK, INPP5B, IDH3A, MRPL30, SERINC1, DOCK11, WHAMM, MMD, GRK4, RPL29, USP1, CCPG1, SAR1B, BLVRB, SENP6, MANBAL, EPS15, BOD1L1, PIP4K2A, SPAG5, PRKACB, TPM2, LSP1, ASCC3, SESN1, TMEM123, ITGB2, LRCH2, ADAM33, RPA3, HMBS, RPP21, TPM3, C8G, EIF3K, FHL3, DENND2B, ATP2A3, GPSM2, ATP1B1, DGKD, CASP9, IER2, SMAP1, RPS26, NSD1, NDUFC2, POLR3K, GNL3, FMNL1, ZC3H12A, PSTPIP1, STK11, MAD2L1, PHIP, PI4K2B, CD96, RPS24, SLC9A7, PPP2CA, GLYR1, MNMIP1, CDV3, ARHGAP24, IL1R2, WTAP, DUSP7, LAMTOR5, SETDB2, RALGAPA2, CDCA3, ZC3H11A, CENPE, MTERF4, SNRPG, MAPDA, VPS4A, CARD19, POLR2E, EIF3J, PSMA7, MEAF6, DICER1, OGDH, SEC11A, TFPI, HPS5, FRG1, TMED2, NFIA, POMP, BMAL2, TCERG1, ABHD10, AGO4, ELMO2, FYB1, FLOT2, SLC25A37, STK17A, PDCD4, HHEX, LAPTM5, HIGD2A, RPS15A, MRPL42, PDE4B, MGST1, NDFIP2, UBL5, NDUFB9, ATP5MC2, ANXA2, B3GAT2, MRPL18, BTG2, AK2, IRAK2, GTF2F2, TIAL1, ATP5MG, SEPTIN7, PPP1R2, GDI2, NDUFAF3, MAP1LC3A, TOMM7, RNPS1, TAOK3, LGMN, LYPLAL1, BLCAP, CEBPD, SMARCA5, LRP11, POLR1C, TPM1, SORL1, TXNL1, RER1, STX7, CCT4, API5, COPB2, TESC, SDHD, SPTB, DNMT3A, B3GNT2, CARD9, SSR1, PCNT, FGL2, TUBA1B, CUL3, PPP6R2, WASF2, PHF20L1, TOMM6, FOSL2, LSM7, GPR171, CCDC50, PIK3AP1, NDUFA1, PPP4R3A, GTPBP4, CPOX, MXD4, HVCN1, SH3BGRL3, EXOSC9, CCND3, MYH9, ABHD17C, RRAS2, FYTTD1, TPT1, PPID, RHEB, ASPA, NUCKS1, RABEPK, HNRNPDL, MND1, FUS, MRPS21, RPRD1B, BRD9, TIMCC, CTSZ, NOP58, LPIN2, SPC24, CCT7, POLR2H, ZRSR2, ARPC5, SARS1, PHF3, EIF4H, COX20, SLIRP, TMEM131, AKAP13, SELENOF, GPATCH8, HARS1, PPIL1, HSCB, KDM1B, DNAJC7, RPS20, OXSR1, SNRPN, HAUS6, SRPK2, NDUFS6, PPIG, OTULIN, ABCF1, PSME3IP1, TMED5, LMNB1, FOXRED2, VIM, CACYBP, BLOC1S1, RPL18, TEKT3, HMGB2, SRGN, MED21, SNRNP40, PSMC3IP, GNA13, CWC22, CCNI, TUBB1, TNRC6A, RPS27, TCP11L2, SLC9A9, JMJD8, ANKRD44, PDCD2, GAPVD1, ATP5ME, APOO, PSMC6, CLNS1A, FUT7, UROS, NCAPG2

Column: CTM2-12-e886-s007.xlsx-Monk_parakeet-PBMC-Gene
Caption: Table S2. DEGs in cells of different tissues across all species  Click here for additional data file
Genes (1239): TXNIP, ZMPSTE24, RPL27, SPTBN1, NET1, SLC1A6, GRB2, GSR, RPL12, RPS7, CISD2, AKR1A1, WIPI1, ERO1A, MAIP1, MILR1, SMAD7, FAM13A, MDH1, ERBIN, CD99, DDX5, ITGB3, SRP19, TCF12, CPM, ADD1, TNFSF15, SOX5, LAPTM4B, FUCA1, PPA1, GAS7, ID1, RPS24, F10, EIF3M, HNRNPAB, PIK3AP1, PSAP, PLTP, ALAS1, SLC12A7, MPHOSPH9, MAF, HEXA, UROD, PRPF38B, HHEX, MFSD12, SMAGP, RAP1B, RPL23, TDRD6, SLC2A6, RPS27, GALC, ISOC1, NDUFB2, SSR1, PLCG2, MADD, PLD4, ARPC1B, CD81, RBMS1, TMX1, BHLHE40, SNTB1, CD79B, ACTN1, SH3BP5, CISD1, C5orf15, TRAF7, REL, GATA3, MEIS1, B4GALT6, KPNB1, GAB2, PSMB2, PTP4A2, PTPRC, MLYCD, SET, TGM4, RPL10A, TFPI, TIPRL, SESN1, RPL4, PKIG, PMAIP1, PARP1, TINAGL1, ERP29, SLC31A1, RPS21, DOK2, RPS13, SCAMP2, CSF1R, ETS1, CARD9, RPS3, RPS3A, RORA, SERINC3, FAM184A, FCER1G, LPIN2, SAR1B, NDUFB1, ATP6V0B, ST8SIA4, AP2A2, CHMP1B, RPL5, SLC8A1, DOK3, AP2M1, RABGEF1, CTBP1, GSDMA, ITPK1, STMN1, PIK3CB, RPL14, RASGRP1, EEF1G, BRI3, GPAT3, GPR146, F2RL3, MCUB, GP1BB, POLE2, G0S2, ANXA1, TBXAS1, FABP5, PCNT, RPL21, MAPKAPK2, TMEM9B, CNDP2, CTSH, GNAI3, CCDC92, DCTN3, C1QC, BUB1, DSCC1, NDUFA2, EDEM1, NFKBIZ, ENO1, CA13, APP, TMEM59, ATP5F1E, BCOR, GFI1B, RPS27A, KLF5, TEF, RAB18, MFSD11, ID2, LASP1, ABI3, HSD11B1, VCP, CD247, RASA3, EEF1D, SMC4, DMTN, RPL30, ACSF2, MACF1, SVIP, BIN2, RPL7, RPS6KA1, TALDO1, WDR45B, EMP1, SLC8B1, KCNQ1, XYLT1, DAZAP2, FOSL2, INSIG1, OAZ1, RPS26, KALRN, SPTAN1, IER5, HNRNPH1, RP2, JUND, SULF2, BNIP3, SRI, EFHD2, LAMP2, GINS2, SWAP70, ATP6V1H, MAN2B1, RRAD, EEF1B2, LCAT, ARID5B, TUBA1B, KMT2E, CCR7, NUCLEOLIN, TGIF2-RAB5IF, MIPOL1, SSH2, OPHN1, FAR1, C1QA, LTA4H, LAMP1, CHMP4B, SRGAP2, NFKB1, TGIF1, L3MBTL2, RPL26L1, ASAH1, SOX4, TRAF3, PAM, IMPACT, CHURC1, SDCBP, CLEC4A, ATP6V1E1, SESN2, RBM17, VHL, ACSS2, RPL3, SLC7A6, NCOA4, TNRC6A, FAP, TLE3, HMGB3, GSTK1, GDAP2, PDLIM1, SCD5, SAMSN1, PLEC, LFNG, HDGF, CTSZ, AIF1L, PPP1R12A, SNX3, TPM2, ADAM33, ITSN1, TMEM170B, TKT, BCL11B, ACVR1B, TFRC, P2RX4, CEMIP2, UBB, HMGN4, PARK7, SEPTIN2, TMEM123, WASF3, C22orf39, COQ4, KIF4A, CEP85L, FNTA, RPS15, RFESD, PRKCQ, EIF2A, PLA2G4C, NFE2L3, RSU1, CPOX, MLEC, TPD52, ESD, TTC39B, CTBS, P4HB, BOK, TIMP3, EIF4EBP1, MFGE8, RPL23A, PBX1, IRF2, BRD3, ADAP1, RPL18A, RPL18, S100A4, SON, DDX3X, GPR18, PID1, FAM91A1, SELENOT, PDIA6, SERPINE2, SLC43A3, ITM2A, UBL3, MID1IP1, RBKS, ARMC1, SLC35B2, BTG2, STING1, RPIA, LAMTOR2, ANAPC1, ERP44, STEAP1, IL16, COX5B, TPX2, LIMA1, TMEM167A, TMEM128, BTG1, TESC, IL7R, MECR, TM9SF4, SNX10, BCL2L1, EEPD1, RPL22L1, PITPNA, IL10RB, ZC3H12A, TNFRSF1A, C5AR1, PACSIN2, RAB32, PTMA, ITPR2, CELF2, CYBA, PTMS, UFC1, NRP2, PPP4R2, NEFL, RHAG, TMED4, RALBP1, TXNDC12, CRIPT, BTK, CDC42EP4, ATP6V0C, REEP5, MYC, EEF1AKMT2, GNG2, IFI30, MPP1, SNX2, GJA1, HSP90AA1, RPLP2, C1orf116, MXD3, DUSP5, B3GNT5, PLCB4, DST, IL31RA, SRRM4, P2RY13, AQP3, AHI1, F2R, ARHGAP15, ISCU, MAP3K8, CMPK1, PGM1, CFAP20, CARHSP1, GALM, RPL15, VAV3, ACTB, PAX5, U2SURP, CHMP2B, GORASP2, C3, CD28, SSR2, CBFB, TPPP3, DTYMK, PCF11, ALCAM, PTGR1, KIAA0513, TMEM35B, RACK1, CNST, BLVRB, MTDH, RPLP0, LRRC25, ALOX5AP, MAFB, DUS4L, DDIT4, ATP6AP2, UAP1L1, GBA1, TNRC6B, SLC25A6, MRPL16, DNASE2B, CIAO1, CSTB, SSR3, HNRNPA3, TOX2, PLVAP, NADK, PSTPIP2, ARF6, VCL, IRF5, MYCT1, GLIPR2, HCK, LPCAT3, OXCT1, RPL31, LAT2, MYL6, CD3E, CD74, TMEM167B, RUNX3, AGPAT2, ST13, ERLIN2, CCDC32, DUSP10, BLOC1S4, TPM1, SUCLG2, RPL17, NDRG1, CALM3, KCTD12, FLI1, BCL11A, KRTCAP2, ZDHHC14, NT5C, UTP3, SLC25A39, QNG1, RAB14, AKIRIN2, TOP2A, IFNGR2, BST1, TPD52L2, LCK, BUB1B, IDH1, CSTA, ARL4A, VCAN, SEC24A, BORCS5, CD83, HYCC1, PLOD1, FAHD1, C1QB, OLFML3, PSMA2, GOLIM4, SSBP3, AP2B1, GRN, CCDC69, NPM1, CUX1, JUN, B3GNT2, CEPT1, ATP6V1A, GCH1, ANXA5, TPM4, DCLK3, CHMP3, CNOT6, ZNF217, CHD2, ACBD6, RSRP1, SUPT4H1, NOL12, DNAJA1, SMARCA1, DIPK2B, RPL29, RBM5, GLUL, RASGRP3, RAB2A, TNNI2, KIAA1671, CORO1C, ST8SIA6, BPNT2, GRPEL1, THYN1, NAGK, RPL19, ADM, RBM39, TXK, ADGRG2, FAU, NIBAN2, YBX1, PARM1, SMAD3, C1S, PPIB, RPS2, GPX1, ORC6, COQ2, SUCLG1, RND3, RALGDS, RCBTB1, SLC18B1, MOB1A, MSRA, SRGN, SH3BP2, RHOV, NINJ1, ERG28, RNASET2, RAI14, EDC3, ITGA6, PLXDC2, MRPL33, SH3BGRL, TAF15, SYNGR2, NFE2L2, NCEH1, PRIM1, TBC1D4, EPN2, MRPS18B, EMC2, FURIN, TSC22D3, NME3, FAM174B, IRF4, EIF1, TCF7, IKZF3, LPCAT2, NAMPT, FLVCR2, FKBP4, TSPAN3, DOCK2, EEF2, ATAD5, RNF208, MCOLN2, NFKBIA, PTPN6, FN1, SLC4A7, DAP, KIAA1210, UHRF1, SERP1, SGMS1, RASGRF2, PRCP, P2RY8, C1R, CD274, TMSB4X, GMFB, LBR, COMMD7, NUCB2, GSN, EDEM2, CMIP, TNIK, MMD, DYNLT3, RPSA, TMOD4, HSPA8, CANX, RAB5C, MANF, BLOC1S6, PGK1, ACADM, KIFBP, LRPAP1, QDPR, PLIN2, BHLHE41, VPS29, CCL4, IRF8, PAPSS1, TAGLN, FTH1, DRAM1, NTM, CYFIP2, TRPC3, RPL6, SELENOH, BLNK, ATP6V0E1, RUNX1T1, NFIA, MSRB1, SMAP1, TMED8, LAPTM5, RPS12, ARHGDIB, DNAJB8, NUF2, ATP1A1, VOPP1, OSBPL8, ILK, FES, DOCK8, PUS7L, CBX6, NACA2, METRNL, IGSF6, POLR2E, RHEB, SPPL2A, RAB25, NME2, UFD1, PGD, NDUFV1, RNF128, CTPS1, PRKCB, NCF2, TCIRG1, KDELR2, HIC2, CD24, RIN2, PPIA, NDUFB9, VMP1, MGAT1, GFER, PLA2R1, FEZ2, ARRDC2, TTC3, CALU, CIRBP, ELK3, ABHD5, PADI2, TSHZ2, MRTFA, IL1R2, SUZ12, KMT2C, KDM7A, RCN2, ATP5F1A, APLP2, RPS6KA5, SETBP1, PLXNC1, CKAP2, VAT1, CTSD, METTL6, FRRS1, HSPA2, FMN1, NDUFS2, MAD2L1, CSRP1, FERMT2, FOXP1, CRYZL1, GATA2, FOS, ALS2CL, RBPMS2, PKIB, LGMN, NUSAP1, CEBPB, ARHGDIA, ATP10D, HDLBP, ATP6V1B2, N4BP2L1, TLN2, VDAC1, PRDX1, METAP2, IL13RA1, TMEM33, RPS5, AGAP1, F13A1, PLSCR1, H1-0, MYD88, PTPN7, HPSE, RPS27L, IFNGR1, CYTIP, CYBB, SGPL1, AP3D1, MAPK6, PRKCD, GLS, MLKL, LRBA, RPS15A, PLA2G4A, HBEGF, RPS25, HMGN1, RARRES2, CAPRIN1, RHCE, NAV3, KDM1B, EAF1, FUT7, SLC15A4, PPP1R1B, TMED7, ANXA6, DIAPH3, TOMM7, AK2, NAP1L1, GNPTG, B4GALT4, GDI2, LAPTM4A, GADD45G, VIM, ARPC3, NT5C3A, TEKT3, OSTC, RAB11B, PABPC1, EAF2, PRXL2A, ARHGEF3, CPNE2, RRBP1, TRIM35, RPS8, SPHK1, ACSS1, TNIP2, RRM2, TC2N, SRSF2, PTPRCAP, SMARCA2, CAPZA1, CNTRL, NHERF2, KIAA0930, TXN, LIPA, CA2, CREB3L2, ADD3, OAT, RPS16, DPF3, RPS17, CHST10, MGLL, PBDC1, LMO2, CKS1B, PLBD1, PPIC, MGARP, ETFB, PPT1, SLA, SELENOP, SPI1, CD63, PCP4, ABCB6, CTSC, MPL, RPL13, SEPTIN5, GAPDH, RHOB, ETS2, LMO4, RPL7A, MRPL43, EIF4A2, WDR5, ARHGAP42, FYB1, EMC4, RPL24, CXCR4, KLF2, LBH, SCARB2, BEND5, NDFIP2, ABI1, DBNL, CTSL, ZBTB38, RPL32, PHLDA1, PDCD6IP, TLN1, VCF1, SCPEP1, EBF1, CD44, PIK3IP1, IRAG2, LPP, SUSD1, SEC61A1, WBP4, OGT, MEF2C, GRAP, ZC3H12D, RPS28, EPHX1, PTAFR, MKI67, DGKD, COTL1, LYN, ANP32E, EIF5, EHD3, DNAJB2, TSPAN14, TPP1, ANXA2, SPSB1, ELOVL1, PIK3C2A, RPS14, DCK, TMEM14A, RPL37, DCBLD2, PGAM1, TM9SF3, CLIC2, RPL8, GPR171, GDE1, ACTR3B, PLCG1, HSP90B1, ZFAND2A, CTNNB1, GADD45B, RPL37A, IQGAP2, ANXA11, RRM1, SLC25A1, CD96, GPI, JPH1, GRAP2, SLC12A9, ODC1, NEK6, HVCN1, JADE2, CFH, PDIA3, ATP6V1G1, PSEN2, MBNL1, IRAK2, CCND1, SLC38A1, SEMA7A, EIF2AK3, SLC39A8, AGFG1, P2RX1, GPR183, RGS2, GHITM, RPL27A, ARF4, PSMB7, ASPM, RPL28, CD47, TXNDC5, CTSB, RPL13A, ANKRD13C, ITGA2B, MACROH2A1, NPC2, TCN2, CYB5B, LMNA, MTCH2, RPS20, ARHGAP24, CMPK2, ATXN7L1, CRIP1, PHAX, TRAPPC3, ARID4A, SUSD3, TMPO, UBAC2, PLIN3, TUBB1, CNIH4, CDKN1B, GUSB, P2RY12, CHST12, SLC25A20, SNAP23, ARHGAP29, ADAM19, PDCD6, TMBIM6, PDE8A, SLC31A2, TRAFD1, ETFA, TNFAIP3, ERRFI1, TUBA4A, SLC4A1, AADAC, TMEM154, NDUFB10, ARF1, PER2, MBNL3, ZC3H12B, IL15, RPS6, PLA2G15, ARFGAP3, STXBP1, GP9, BASP1, RCHY1, PDRG1, RPL36, NMRK2, CDCA2, MYH9, PPP2R2A, TBL1XR1, TMEM150C, VSIR, NEDD9, TMEM230, SEPTIN6, NBEAL2, COLGALT1, RPL35, PPP1CC, BAMBI, MSN, DNAJC9, YWHAH, CLEC2B, SYNE1, RAP2C, SLC6A4, AHNAK, NAGA, CD14, ACOD1, NRP1, CMTM7, DIP2C, ABHD13, DUSP1, ART4, ITGA2, LGALS3, ZFYVE21, TANK, RPS23, PDLIM7, TGFB2, FANCI, ITGB2, SLC16A3, TIMP2, ABHD12B, NCAPG2, GNS, M6PR, MAFF, GCSH, PLEK, SEPTIN9, PHYH, ZNF831, ENTPD5, BCL2A1, PRDM1, TSPO, EPAS1, SAMHD1, HOXA7, MCFD2, TRAF3IP3, LY96, SLC38A2, POC5, COMTD1, SDHB, RPS29, MYO1F, IL1RAP, SLC25A38, UGP2, PLPP2, IL22RA2, IL21R, AMD1, PLK3, TSC22D1, SLK, SENP5, GNB4, RAB7A, POLR1C, CCDC88A, ARGLU1, NDUFS8, CD9, MTUS1, MATR3, TAGLN2, RAB20, RPL35A, UBE2N, TMBIM1, STK38L, LGALS1, GADD45A, STT3B, SNRPG, RPL36AL, IL2RG, ANK1, E2F8, LDLRAD4, PIK3R1, REEP1, SOX6, EDF1, BLMH, FABP3, LCNL1, RNF13, CCNY, MDH2, ATP5MK, UBA52, TMEM258, SPTB, RGS1, FSBP, RPN2, ARHGAP31, CC2D1B, ULK1, SOD3, DARS1, BSG, CREG1, RAC2, MIS18BP1, COX5A, TLE4, RGS18, TRAM1, PSMD7, KCNQ5, OST4, ABCC3, CTSS, PPARD, RFC1, ATF3, WDR83OS, SEC31A, EIF3G, EGR1, UBE2D3, MMP9, MBOAT1, FGL2, CHCHD2, NRK, CSF3R, DNAJA2, KIF11, CERK, TPT1, IL4I1, PTPRN, PRKD1, GNG12, ACP2, S100A11, MGAT4A, GPD1L, SMIM15, ATG4C, CIB1, FHL3, NACC2, PTGS2, PIM3, WWOX, UPF2, LRG1, SPTLC1, RRAS2, KTN1, AP1S2, FAM107B, TNRC6C, LY86, PEPD, CPNE8, RBM24, DUSP7, CTSA, CFD, ADCY7, NDUFB11, CEBPA, RAC1, HMOX1, TRAPPC2L, SETDB2, MRPS28, FNIP1, HSPA13, ADAM10, KLF1, PHF12, SLC11A1, SLC25A37, CEP350, ZEB2, PEBP1, PPDPF, CAT, SLC9A7, RAB1A, MOB3A, TUBB4B, RPL34, EEF1A1, CCND2, PERP, BLVRA
